Gene lists read by software from the paper's tables and supplementary files (Rummagene). Names were converted to human gene symbols, whatever the organism studied; row order is not kept.

Genes (21): CCL11, CD14, CD19, CD3D, CD4, CD8A, CRP, CXCL8, EPX, FCGR3A, IFNB1, IFNG, IL10, IL1A, IL1B, IL4, IL6, JCHAIN, NCAM1, RNASE3, TNF
Column: AJHB-34-e23784.nxml--Gene_name
Caption: Depends on the gene and analysis method. See Table **2**  Selected genes whose expression may be useful as immunological biomarkersCD3DCD4CD8AFCGR3ACD14CD19NCAM1IGHMIGHG1/2/3/4IGHECRPIGJIGLL1/3IFNGIFNB1TNFIL1AIL1BIL4IL6CXCL8IL10EPXRNASE3CCL11PTGS1/PTGS2FOS/B, FOSL1/L2, JUN/B/D, NFKB1/2, REL/A/BGBP1, IFI16, IFI27, IFI27L1/2, IFI30, IFI35, IFI44, IFI44L, IFI6, IFIH1, IFIT1/2/3, IFIT5, IFIT1L, IFITM1‐3, IFITM4P, IFITM5, MX1/2, OAS1/2/3, OASLIRF2/7/8

Paper: PMC9786696
